Source: Rummagene, which extracts columns of genes from supplementary tables. Genes are given as human symbols even where the study used another organism, and not in the table's order.

Genes (8): BGLAP, CXCL13, FBN2, GC, HYCC1, NPC1, PC, QPCT
Column: medi-100-e24851.nxml--Cancer_type
Caption: The literature retrieval process (Fig. **1**)  Main characteristics of all included studiesHCCBLCGCBCPCOCGliomaECCCACRCNSCLCNPC

Paper: PMC7969280
